Paper: PMC10980426
Gene lists read by software from the paper's tables and supplementary files (Rummagene). Names were converted to human gene symbols, whatever the organism studied; row order is not kept.

Column: medi-101-e30219-s001.txt--The
Genes (68): OTULIN, AXL, TNFRSF21, ATRX, DNMT1, BCL2, DIABLO, SIRT1, TNF, TNFRSF1A, APP, MPG, TRAF2, TRIM11, FASLG, ID1, MLKL, BRAF, ZBP1, HSPA4, GATA3, ITPK1, CYLD, BACH2, PLK1, KLF9, HDAC9, RIGI, SIRT2, HAT1, HSP90AA1, CD40, FADD, SLC39A7, SPATA2, TSC1, BNIP3, MYCN, IDH2, RIPK3, TARDBP, BCL2L11, SIRT3, PANX1, MAPK8, TNFRSF1B, TNFSF10, RNF31, EGFR, STUB1, MAP3K7, CFLAR, CASP8, MYC, TLR3, SQSTM1, IDH1, LEF1, NDRG2, CDKN2A, ALK, STAT3, IPMK, FAS, FLT3, USP22, RIPK1, TERT
